Gene lists read by software from the paper's tables and supplementary files (Rummagene). Names were converted to human gene symbols, whatever the organism studied; row order is not kept.

Genes (5): MRC1 CD163 CD80 CD14 FCGR1A
Column: 41408_2020_292_MOESM1_ESM.docx-2-Target
Caption: Details on cell lines used in this study are summarized in online Supplementary Table **S1**  Supplementary Information

Paper: PMC7186228
